Paper: PMC12663115
Source: Rummagene, which extracts columns of genes from supplementary tables. Genes are given as human symbols even where the study used another organism, and not in the table's order.

Column: 41598_2025_Article_26734.nxml-Table_1-Name
Genes (6): NFKB1 HSP90AA1 TLR4 PTGS2 HIF1A EGFR
